Paper: PMC11641393
Source: Rummagene, which extracts columns of genes from supplementary tables. Genes are given as human symbols even where the study used another organism, and not in the table's order.

Column: SC-016-D4SC06867J-s001.pdf-40-C4; SC-016-D4SC06867J-s001.pdf-51-C3
Genes (5): C12orf57, C4A, C6, C7, C9

Column: SC-016-D4SC06867J-s001.pdf-40-C3; SC-016-D4SC06867J-s001.pdf-51-C9
Genes (7): C12orf57, C2, C3, C4A, C5, C7, C9

Column: SC-016-D4SC06867J-s001.pdf-40-C6
Genes (9): BBS9, C12orf57, C5, C6, C7, C9, PLAC8, SUPT20H, TBL1XR1

Column: SC-016-D4SC06867J-s001.pdf-47-Atom
Genes (13): BBS9, C12orf57, C2, C3, C4A, C5, C6, C7, C9, NUCLEOLIN, POLR3H, SUPT20H, TBL1XR1

Column: SC-016-D4SC06867J-s001.pdf-51-C23
Genes (9): C2, C3, C4A, C5, C7, C9, NUCLEOLIN, POLR3H, TBL1XR1

Column: SC-016-D4SC06867J-s001.pdf-51-C15
Genes (7): BBS9, C4A, C5, C7, NUCLEOLIN, PLAC8, TBL1XR1

Column: SC-016-D4SC06867J-s001.pdf-52-C8
Genes (8): BBS9, C12orf57, C6, C7, C9, F2, F3, POLR3H

Column: SC-016-D4SC06867J-s001.pdf-52-C9
Genes (6): C12orf57, C6, C7, C9, POLR3H, TBL1XR1

Column: SC-016-D4SC06867J-s001.pdf-52-C10
Genes (6): C6, C7, C9, F2, F3, PSMD1

Column: SC-016-D4SC06867J-s001.pdf-61-Atom
Genes (12): BBS9, C12orf57, C2, C3, C4A, C5, C6, C7, C9, PLAC8, SUPT20H, TBL1XR1

Column: SC-016-D4SC06867J-s001.pdf-62-Atom
Genes (14): BBS9, C12orf57, C2, C3, C4A, C5, C6, C7, C9, F2, F3, PLAC8, PSMD1, SUPT20H

Column: SC-016-D4SC06867J-s001.pdf-64-C4
Genes (7): C12orf57, C3, C4A, C5, C6, C7, C9

Column: SC-016-D4SC06867J-s001.pdf-64-C2
Genes (6): C2, C3, C4A, C5, C7, SUPT20H

Column: SC-016-D4SC06867J-s001.pdf-64-C1_1
Genes (5): C2, C3, C4A, C5, C6

Column: SC-016-D4SC06867J-s001.pdf-65-C9
Genes (6): C12orf57, C3, C4A, C6, C7, C9
